Source: Rummagene, which extracts columns of genes from supplementary tables. Genes are given as human symbols even where the study used another organism, and not in the table's order.

Genes (215): AMER2 DDAH1 HOXC6 SFMBT1 RBP3 BRS3 AMER3 SEMA4C CDCP2 SOX3 RAPGEF5 ST3GAL1 UBXN11 EPX ST8SIA4 MOCS1 AKAP11 GOLPH3L MMS22L SLC6A20 PRR11 HAUS8 CARD10 IL13RA2 FAM222A TMEM121 PLA2G12B BARHL1 OLFML2B GPR155 ELF3 RNF144A CDC6 NPFFR2 ABCA5 MYO7A EIF4ENIF1 SEC14L5 ETV7 FZD1 POLG NR6A1 UGCG MC3R CLRN1 SCNM1 ESYT3 UNC13B DAO PCDH12 DNASE1 NEIL3 BMPR1A RNF182 SYCN FOXD3 ATP11A SPATA18 MCM10 PLEKHA8 WARS2 EHD4 KIF24 POU4F2 SLC16A6 KLHL41 THPO TP53I11 CRTAM MMP13 ADAMTS6 MFN2 WNT8B GLI1 FGF6 GID4 SLC26A8 KATNIP ADAMTS3 CGAS GPA33 DOCK5 KCNJ3 IL11 LAMA5 PAG1 XYLT2 GPR20 NAGPA RD3 SLC15A5 TRPC5 SH2B3 HHIP NR3C1 RGMB ZPLD1 IFITM5 DENND4C RAB11FIP1 REC114 CABP7 FOXP3 ATXN1 PPL LRRC2 GGA1 NPY4R MECP2 LMOD3 ITPKA FEM1C CKMT2 ZCCHC14 CRHR1 TXLNB WDR90 PLD5 LIPG NRROS CHST7 P3H3 TBCC GMEB1 GHSR LDLRAD3 MLANA RBPJL DNAH10 GSAP SSTR1 LMBR1L STX5 ZC3H12A ILDR1 BCORL1 CTNND1 IMP3 DDB1 ACKR2 NID1 SLC25A37 NEXMIF BTG4 PPP2R5D KLHL23 FNDC1 CPS1 DSG2 CYSLTR1 PITPNM3 CHRM5 DNAJC22 LRFN2 PGCKA1 TRIL UGT1A1 OSBPL11 CYP21A2 SLC15A1 IPMK RNF32 PLPP4 HMBOX1 MN1 LDB3 WDR11 CLCN4 MFSD8 DOCK4 DMTN PIK3C2G KCNH2 MPZL2 FGG HS3ST2 SWT1 PET117 ZC2HC1A RFX4 LONRF2 COL18A1 RNF215 CPEB3 THSD7B PLXND1 ARX ZNF750 MYO1B CYSLTR2 NOTUM CDHR4 FAM167B SOAT1 GLI3 ONECUT1 PYY HNRNPA0 HOXA6 CYYR1 INHBE IQGAP3 PPP1R3B NT5M PLA2G2A GATA4 WTIP RHAG BARX1 STC2 TMEM266 FGF22 FANCB CRY2 GPR27
Column: mmc2.xlsx-TableS3-Unnamed_4

Genes (280): SYTL2 BCAN MORN3 AGR2 CLDN3 TBX21 PTPRZ1 TBX22 PLP1 NRN1 CFAP99 CDH1 TESK2 ACVR1C RLN3 ACTG2 RSPH1 C22orf23 DNAH5 TMEM45B TEKT4 TIAM1 HS3ST4 CLPS TF SLC6A9 PTPN20 PIGR MATN4 SAXO2 CTLA4 SYT10 KLHL38 GPR139 MMP28 TSGA10 GALNT6 CYP7B1 SMUG1 CRYBG2 NANOG DDX60 ODAD2 KLHL31 DYDC1 MYLK PMP2 AKNA IL22 PSCA MIGA2 FOXJ1 LDB1 SCNN1A SFTPC B4GALNT3 KCNN3 GAL3ST2 GMNC INA ADRB2 VILL IRX6 CORO6 DRC7 HSPB7 NAA60 ZRANB3 CDS1 PTCHD4 ANKRD55 RASEF CFAP57 GALNT13 STMN2 FAM240B REEP6 FAM237A FOXA1 DNAJB13 IRX3 CFAP126 NGFR DAW1 GABRP TMC3 CEMIP PLEKHN1 DRC11 FAM81A SPEF2 DYTN SLC9A2 BPIFB2 NKX2-1 C16orf89 ZCCHC14 DPY19L4 MSANTD1 CAPN13 RPE65 LOX CPED1 ENTPD8 PPP1R1C ACTA1 FAM221A DTHD1 PACRG STEAP4 SLC6A4 DNAAF11 ATP13A4 CHRNA7 TRPM8 CRLF1 CFAP77 TLR5 TFAP2A UPK1B FAM107A LPAR3 IL22RA2 PAX2 AKAP14 DHRS7C PEBP4 PPP1R42 TRPC4 FAM3B ACHE DNAH10 DES GALR1 ZBTB37 SPHKAP TM4SF19 LYG2 SGCD OLIG2 GMEB1 DRC9 PGCKA1 DHX58 ASIC5 SLC34A1 MSLN IGSF3 TH EPHA2 RSPH3 SRD5A2 PRDM16 ASIC1 FOXA2 POMC PTF1A SFTPA2 GRIN3B NTRK1 GRIK1 CNTN2 DRC2 CFAP161 CA13 KRT23 TSPAN8 RET TSPAN16 TSPAN19 CFAP45 DPP4 PIM3 RASL10A SLC38A3 WFDC2 GRIA1 ENKUR HOXD11 AQP12A HELB IL18RAP CCKAR KCNN2 SCX CCDC157 NEURL2 NT5E ANKRD33B ATP10B P2RX1 LAMP3 ADAMTS8 ESRP2 STYK1 GABBR2 UTS2B SOX9 IL1RAPL1 EPX EPCIP ABCB7 DEUP1 CAPSL RFX8 HSPB3 PPIL6 ALOX5 DGKI SYT8 FOXN3 MSX2 GAL ELF3 SLC46A2 IRX1 B3GNT9 RSPH9 ATP8B1 NKX2-8 CFAP100 PLIN1 ATP12A GOLPH3L SYT2 SMAGP MYLK2 CHGB LZTS3 CRISP3 TTPA PAPSS2 LRRC18 MPZ GRK7 PLPPR4 SFTPA1 BARX2 CYP2C18 ITGBL1 DKK1 KIFBP NEUROG1 PCSK4 LMOD3 ACTN2 KRT5 KIF24 CBY2 CNTN3 CSRP3 OSR2 CLDN18 NOL4L GFAP INPPL1 MMP13 MAL ROPN1L TPH1 LDLRAD1 CCL20 GRM3 ETS2 SVOPL TMEM184A MYH11 TLCD1 DNAI3 CFAP44 OPN4 CDHR4 SIX6 LYZ SNTN CNN1 ADAMTS18 ULK1 GAP43 DRC1
Column: mmc2.xlsx-TableS3-Unnamed_11

Genes (115): ATP4B ONECUT2 RNF44 SERGEF EGF ALK ANKK1 CDT1 ANTXR2 PMP2 KLHL25 NTN4 LIPG CBX2 NPBWR1 MOV10L1 CHRM1 SOWAHC HTR2B ILDR2 STEAP2 PENK PTH TRAF2 SLC16A6 PLA2G12A DMRTA2 NR1I3 OSBP2 MYBL1 SP9 OSR2 MB FAM174B SPP1 GNRHR GMFB TNFRSF13C MARK2 TAP1 DUSP8 CASTOR1 FSCN1 TRAT1 SOX21 CACNG2 FBXO43 ZNRF3 OPRK1 TANC2 FNIP1 TFAP2E PLCD3 KIF14 PTGFRN LIX1 LNX2 DIPK1C PCDH9 DRP2 AKAIN1 BAIAP2L2 MYT1 ASB16 NR2F6 ADAMTS7 NAALAD2 THBS2 EFNA2 MEIOC CHRNA9 ANO8 GPR161 PCDH1 TMCO6 KCNQ5 SLC6A5 IL21R CIB3 IQGAP3 RNF26 CMTR1 RELA CPS1 SPAM1 DPY19L3 POU4F2 KIF26A NEIL2 AGO2 MMEL1 ANKRD55 TFAP2A DIO1 RBM15 AP3B2 LMOD3 FAM180A HS3ST2 RORC C10orf71 EYA4 CDKN2B RNF217 IRX5 CLIC5 LRRC56 GINS1 VANGL2 SCNM1 GJA8 DLX3 CSF3R OPN3 SBK2
Column: mmc2.xlsx-TableS3-Unnamed_16

Genes (337): PAG1 SIM1 KIF2C XYLT1 CACNG7 FOXD3 GDF6 OSBPL11 CDHR4 CGAS RPS6KA2 DMTN ATF1 CPS1 HOXC6 KLHL23 PPL TMED6 LIG1 PKP2 BSPRY EHF DMRTB1 AFG1L CBY2 BARHL1 RAB11FIP1 STAP1 ZNF654 GPR155 MFSD8 MLXIPL GFOD1 FZD10 PGLYRP2 HELB XYLT2 IQGAP3 SYP NPHP4 HOXA6 PLEKHA8 RD3 TMC1 GIPC1 IL11 UBAP2L AMER2 NEXMIF DDB1 FGF22 ZNF512 FOXP3 AVL9 WTIP SSTR1 RFX4 SLC16A6 WDR11 THADA ELAPOR2 OSBPL3 TDRD1 IL4 IER5L TBCC IKZF3 SH2B3 SACK1B TMEM121 PPARGC1A ATP11A HRH3 PCGF5 SYPL2 ZC2HC1A HELZ2 GTPBP2 ABCG8 UNK DMAP1 MMP13 TRIL SLC27A6 EPX UGT1A1 ARX FNDC3B FREM1 PHF21B PPP1R42 HSF1 CTNND1 PLD5 AKAP11 ADAM20 HS3ST2 VSTM5 RBPJL UBXN11 SCAF4 LRRC2 AMER3 SYDE2 PLA2G12B DAO MEOX1 TNNC2 CTRL PIK3C2B IL13RA2 ZNF425 PET117 GATA4 GSAP ESYT3 METTL22 CDCP2 HEATR5A MFN2 CCNA2 ISM1 GSTA3 TRIM55 RHAG SOX3 HMX3 CDCP1 NUP210 ELL2 GHSR OGFR LINGO3 FNIP1 BCORL1 ADGRG6 WARS2 IL22RA2 ZNF282 GPR27 UBASH3B TEPSIN PLA2G2A ADAMTS19 SLC15A1 CABP7 FNDC1 DGCR2 LHX9 MPZL2 ENTREP2 ELF3 DSG2 COL25A1 ATP13A4 SLAIN2 MLANA SFMBT1 HNRNPA0 PITPNM3 LDB3 CKMT2 SDC1 GABRD NOS1 ONECUT1 TP53I11 CYFIP2 RGMB TLX1 PCDH15 ATXN1 SYT13 CCM2L NEIL3 GCNT1 LAMA5 DPYD OTUD4 TTC17 IFITM5 MAMLD1 KCNH2 FGF6 UGCG IPMK PRR11 RPS6KA3 EIF4ENIF1 MRI1 CD1C CHRM5 BBS12 MRC1 SERPINA10 MED23 SCML2 ZNF592 SACK1H FOXN1 NR3C1 ONECUT3 JAG1 LOXL3 CYSLTR1 RETSAT ASIC4 MOCS1 SLC17A9 KDM1B ZPLD1 CTRC TCF7L1 DDX28 GBE1 GPR20 AFAP1L2 MYL1 FGD6 THPO CFAP97D1 ETNK2 SEC16A DTX4 BCL2L11 ZC3H12A SCNM1 PRSS35 KIF24 ITPKA SLC26A8 CYYR1 ADAMTS3 INS-IGF2 IMP3 ARHGEF10L DUSP21 ZNF827 HNF1A POLG CRY2 KLF5 SLC35F3 FAM222A FAM110D ABCB11 CNOT6L ALDH6A1 GGA1 MECP2 BCL2L14 DOCK4 ABCG1 SLC38A6 MN1 PRDM10 ADAMTSL5 ABR LMOD3 NRROS UNC13B HHIP ZNF750 CACNA1B SLC22A3 BARX1 GMEB1 STX5 C16orf89 MCM10 NCEH1 ST3GAL1 ABCA5 CALHM5 TAF6 DTHD1 PIGH LHFPL3 ZBTB47 SWI5 ATG13 PYY ZBTB33 PER3 RNF215 DOCK5 DDX4 GRID2IP TMEM266 WNT8B PHYH FGG HTR1A XG LIPH REC114 PRLHR MYO1B ST8SIA4 BRS3 LONRF2 METTL27 ZCCHC14 DDAH1 SLC45A4 CYSLTR2 STRIP2 RFX2 KATNIP TDO2 NYAP2 RGS21 NAGPA SLC25A16 ITGA7 P3H3 GLI1 PLXND1 DENND2B SLC15A5 LDLRAD3 POU4F2 REG4 KCNJ3 PLPP4 C6 SWT1 TRPC5 FEM1C GLI3 LDLRAD1 HMBOX1 TSHZ3 CDC6 GDA CCDC125 DNAH10
Column: mmc2.xlsx-TableS4-Unnamed_1

Genes (372): CAPN13 PPP1R42 PSCA EPHA4 RSPH3 PLCXD3 DRC11 WFDC2 TSPAN19 MMP13 IL2RA PTPN20 SPHKAP MCM9 DHX58 CD86 TFAP2A CYP2D6 SFTPC UBASH3B DYNC1I1 SFTPA1 KLF5 NRN1 SYNRG HOXD4 MYRF PRSS35 EYA2 XIRP1 SLC26A9 MPZ IRX3 SLC7A1 ADGRG2 CHRM2 POMC SCFD2 TIAM1 LRRC18 GAP43 PNMT NAA60 MORN3 DPY19L4 ODAD2 DRC1 FOXJ1 REEP6 OLIG2 PCDH8 AQP12A PIM3 FOXA2 TM4SF19 OCA2 ZC3H12D NKX2-1 EFCAB11 VASH2 ADAMTS18 ENKUR STMN2 ATP12A ACHE DNAH10 GCNT1 LAMP3 CCL20 MATN4 NANOG CDS1 RLN3 F7 DOC2B SOX9 TRPC4 LOX CFAP45 ZRANB3 PLCL1 MYH11 NTN4 GRIA1 KRT23 YJU2B IGSF3 RSPH9 SLC9A2 VILL MLANA ISG20 CDH1 GMNC EFNA2 CRLF1 PGCKA1 TMEM233 PTF1A PI4KB ZCCHC14 MAL ETS2 ACTN2 NEUROG1 SLC6A9 SPEF2 MALRD1 IL1RAPL1 ANKRD55 NT5E HEBP2 AKAP14 GABRB3 ISLR2 SCNN1A CFAP161 STYK1 A4GALT CEL TLCD1 MUC6 FMOD MMP9 MOCS1 ACSS1 UPK1B DYTN AGR2 GDF10 TSGA10 PEBP4 FAM221A JHY PTPRZ1 ENO4 TH ROPN1L ATP8B1 LMOD3 SVOPL MAFB SYT8 SLC46A2 PTX3 PLEK2 TBX21 RSPH14 TNFRSF6B SH2D5 CRPPA AKNA BCAN ANK1 SNCG IL18RAP ACTG2 CFAP57 SAXO2 ZNF804A SYTL2 TSPAN8 GABRP KCNN2 GMEB1 SNAP25 CFAP44 HHIP INA BDKRB1 FAM240B PROK2 MSX2 FAM237A TPH1 DAW1 STEAP4 CHAT RBM15 CCDC89 PLIN1 TRPV4 PPIL6 HSPB7 VAT1 NOL4L DRD2 TGM4 IL22RA2 CNKSR1 ULK1 DPP4 CLDN3 VSIG1 GATA3 ADRB2 HID1 TEKT4 DNAAF11 BTNL2 STX3 ADCK2 GAL LYG2 CYP21A2 TSPO2 DRP2 MSANTD1 C16orf89 CRYBB2 WNT5A FOXN3 TMC3 EBF3 DRC7 DNAI3 HES5 SLC38A3 CLDN18 DNAH5 SFTPA2 DYDC1 GRM3 CHGA SCX PAX2 ZBTB37 TLR5 MEPE PFN4 MGP TAF4B ABCB7 SNTN TMEM8B CDC42EP1 C22orf23 GOLPH3L IL7 ATP13A4 CCDC157 SERPINB5 PTCHD4 ADAMTSL5 SMAGP CNTN2 DEUP1 KIF24 CPED1 DTHD1 CHRNA7 IQUB DES RGS4 CFAP100 HOPX PLCH2 LDLRAD1 P2RX1 DRC9 ACTA1 TAGLN3 ABCG4 NSG2 PLP1 ADAMTS8 CNTN3 ARMC3 IRX1 TP53INP2 IL4I1 CORO6 SYT10 ENTPD8 ANKS4B GRIK1 TF HOXC13 TTPA CRYBG2 PACRG RFX4 TMEM252 DLX3 ROM1 KCNC1 PIGR LRFN1 TMEM86A GSG1L2 ESRP2 NKAIN3 BARX2 ALOX5 LYZ DKK1 CFAP126 MAB21L1 BDKRB2 EPGN RSPH1 CCKAR CFAP99 DNM3 CDHR4 GHSR CTLA4 DDX60 IRX6 CFAP77 DONSON GRIN3B INPPL1 ATP10B CNN1 PPP1R1C RASL10A FOXA1 CEMIP MMP28 CYP2C18 GALNT6 RASEF CLIC3 TRAT1 S100A9 MYL3 CFAP65 HSPB3 CCR10 LHX6 KLHL31 MMP10 KRT5 SLC13A2 CACFD1 CAPSL CHRNA3 FSIP1 TNMD FAM81A FAM3B LPAR3 ACVR1C DCAKD GALR1 MSLN CHGB TSPAN16 DNAJB13 MACC1 ST8SIA1 KIF1A KCNN3 BPIFB2 LMNA UTS2B SLC34A1 CSF3 SRD5A2 MYLK2 NPY MYLK TMEM117 ELF3 PMP2 INHBB PCDHB4 RET LECT2 EPX DRC2
Column: mmc2.xlsx-TableS4-Unnamed_3

Paper: PMC12974103
